Paper: PMC7457590
Gene lists read by software from the paper's tables and supplementary files (Rummagene). Names were converted to human gene symbols, whatever the organism studied; row order is not kept.

Column: ott-13-8079.nxml--Name
Caption: designed by Primer3 Plus online software (https://primer3plus.com). The qRT-PCR primer sequences are shown in **Table 2**  qRT-PCR Primer SequencesABCG2ReverseKLF4SOX2OCT4NanogGAPDHARL8BCAND1CDK19ACVR1DNMT1FXR1GADD45AMYT1SIK1SIX4
Genes (15): CAND1, FXR1, ACVR1, DNMT1, ABCG2, MYT1, KLF4, GADD45A, SIK1, SOX2, POU5F1, CDK19, ARL8B, GAPDH, SIX4
